Paper: PMC8426186
Source: Rummagene, which extracts columns of genes from supplementary tables. Genes are given as human symbols even where the study used another organism, and not in the table's order.

Column: 41586_2021_3852_MOESM17_ESM.xls-ED_Fig_3d-Unnamed_0; 41586_2021_3852_MOESM17_ESM.xls-ED_Fig_3d-GeneID
Genes (356): AASS ABCG5 ABLIM1 ACKR3 ACY3 ADAM28 ADGRG4 ADGRG6 ADGRG7 ADHFE1 ADIRF ADORA2B AGAP4 AGO4 AIF1 ALDH1A1 ALDOB ALPI ALS2CL ANGPTL4 ANO5 ANPEP ANXA13 APOA4 APOB APOBEC1 APOC2 APOL3 AQP8 ARFGAP3 ARHGEF38 ARL14 ARRDC4 ASNS ATAD2 ATP7A ATRN AZI2 BANK1 BDH2 BIRC3 BLNK BRAF C12orf75 C3orf85 C5 C9orf72 CA1 CA13 CACNA1H CAPN15 CARD8 CASP1 CASP5 CAVIN2 CBR1 CCDC170 CCDC3 CCL25 CCN2 CCSAP CD177 CD68 CD74 CDK14 CENPM CFTR CHRM3 CHRNA7 CITED1 CLDN15 CLDN23 CLSPN CLU COL16A1 CPA2 CPA6 CREB3L3 CTSH CXCL16 CXCL3 CYBRD1 CYP27A1 CYP2C9 DAPK1 DDX3Y DEFA5 DEFA6 DHRS9 DNAAF9 DNAJC10 DNM1 DPEP1 DPY19L4 DPYD DYNC2H1 EGR1 EHD4 EMB ENPP2 ENPP7 EPB41L3 EPS8L1 ERN1 FABP2 FABP6 FAM13A FAM221A FAM3B FBXO44 FCGBP FGD2 FGFBP1 FGFR1OP2 FHIP1A FHL1 FKBP14 FMO5 FOLH1 FOSB FOXO1 FRMD1 FRY FYB2 GALC GALNT5 GATA5 GATM GBP4 GCNT4 GDA GDF15 GIGYF2 GK GLCE GNA14 GOLT1A GOSR2 GPRC5A GPX2 GRAMD1B GRIA4 GRK3 GSTA1 GSTA2 GTF2E2 GULP1 H1-2 H1-4 HAPLN2 HES4 HEXIM1 HEY1 HIF3A HKDC1 HLA-DMB HLA-DRA HLA-DRB1 HLA-DRB5 HPSE HSPA4L HYCC1 IER3 IFI6 IFIT2 IL1R2 IL20RA IL32 INPP4B IRF8 JAK2 JMY KCNJ3 KCTD3 KDM5D KHK KMT2A KRT72 KRT73 L3MBTL4 LBH LCLAT1 LCT LEFTY1 LENG8 LETM1 LGI4 LIPA LNX1 LPGAT1 LYPD6B LYZ MAF MALRD1 MAP3K20 MAP7D3 MATN2 MCFD2 MCOLN3 MEIS1 MEIS2 MGAM MGAM2 MICAL2 MIS18BP1 MLPH MLXIPL MMD MME MS4A12 MSMB MST1 MT1A MTSS1 MTTP MUC1 MUC17 MUC3A MUC4 MUC5B MX2 MYCBP2 MYLIP MYO15B MYRF MYRFL NCF1 NEK10 NPNT NR1I2 OAT ONECUT2 PALM3 PARP8 PDE3A PDE4DIP PDK4 PDX1 PDZK1 PGGHG PI3 PKDCC PKIB PLA2G4A PLCL2 PLEKHA7 PLK2 PLXNA2 PLXNC1 PMP22 POGZ PPFIBP1 PRAP1 PRKAB2 PRKCA PROX1 PRSS12 PTGR1 PTPRR PYGB RAMP1 RAP1GAP RAPGEF3 RBP2 RC3H2 RCAN1 RCN3 RDH10 REEP6 REG1A REG3A REG4 REM2 RESF1 RGS2 RHOB RHOBTB1 ROBO1 RRM2B SCML1 SCNN1B SEC23A SELENOI SEMA5A SEMA5B SERPINA1 SERPINA12 SERPINB5 SERPINE2 SFN SI SLC10A2 SLC26A2 SLC28A1 SLC2A14 SLC2A2 SLC2A5 SLC40A1 SLC4A7 SLC5A1 SLC5A9 SLC6A9 SLC7A1 SLC8A1 SLPI SMIM24 SOAT2 SOD3 SOX4 SPART SPINK5 SSTR1 STAG1 STAT2 STAU2 SULT1E1 SUPT20H SYT1 TBX3 TCF12 TCF3 TFDP2 TFF1 TFPI TGM2 THEM4 THSD7A TIAM2 TM4SF20 TM4SF4 TM4SF5 TM6SF2 TMCC3 TMEM245 TMEM25 TMEM26 TMEM74B TMPRSS15 TMT1A TNS2 TOM1L2 TP53INP2 TRIM22 TRIM5 TSHZ1 TTC17 TUBB TUT4 UGT3A1 USP48 VLDLR VNN1 WWC1 XPA XPR1 ZBTB18

Column: 41586_2021_3852_MOESM21_ESM.xlsx-ED_Fig_7c-Summary
Genes (6): FCGR2A FCGR2B LGR5 MUC2 PLCG2 POU2F3

Column: 41586_2021_3852_MOESM10_ESM.xls-Table_S8_Protein_atlas-Gene
Caption: cell types and states with specific transcriptional identities (Extended Data Fig. 2a, Supplementary Tables 3–**7**)  Metadata of proteincellatlas.org image replicatesInformation on replicates related to protein cell atlas images. The patient id information for images used as replicates are listed below and are browsable at proteinatlas.org
Genes (16): AFP BEST4 BMX CES1 CFTR CTSE FYB1 GCH1 HPGDS KLK12 MYO1B NPW PLCG2 PSTPIP2 SH2D7 SLC18A1

Column: 41586_2021_3852_MOESM14_ESM.xls-Fig_3e-index
Genes (13): BACE2 ECE1 EDNRB GFRA1 KIFBP MAPK10 NRG1 PHOX2B RET SOX10 SOX2 TCF4 ZEB2
